Gene lists read by software from the paper's tables and supplementary files (Rummagene). Names were converted to human gene symbols, whatever the organism studied; row order is not kept.

Genes (126): NAPA, LRPAP1, PCSK7, SCRN1, TYMP, GRN, RASSF1, BST2, RRM2, SNX1, GINS2, TCN1, TIMM10, SLC1A3, PSME2, CD163, BCL11A, RPL18, TNFSF10, FEZ1, SPOCK2, GNG5, SLPI, LTF, CASP1, IFI44L, TNFAIP3, NR3C2, GLS, IFIT3, CCNB2, IRF9, IFIH1, HTATIP2, HERC6, VCAN, SP100, MMP8, CD14, TNFAIP6, UBE2L6, LGALS3BP, UBE2C, OTOF, HP, SP110, SCO2, ITGAM, PSMB9, PLSCR1, GLRX, IFI27, IFIT1, KLF12, CXCL10, TCN2, BLOC1S1, MYB, TRAFD1, FCER1A, GSTO1, S100A9, FCER1G, MX2, EIF2AK2, STAT2, TAP1, PAFAH1B1, MX1, DEFA4, OAS2, JUP, SPTLC2, RGS19, DRAP1, ISG15, OAS1, NR2C1, CCR6, KLHL3, SMARCD3, IFI6, VNN1, CCR1, GNA15, OASL, BLVRA, NFKBIA, HNRNPDL, IFI30, SLC2A4RG, C1QB, DYNLT1, LY6E, LAMP3, GBP1, FNDC3B, SCARB2, CKAP4, IFI16, IFITM1, SHFL, ID3, RNASE2, CEACAM1, SERPING1, PASK, ISG20, XAF1, GADD45B, TXK, SAT1, LY96, RNASE3, IFIT5, STAT1, TRIM21, MATK, LGALS9, ITPR3, F5, HBZ, TLR2, ADAR, SAP30, CEACAM8
Column: pone.0156234.s007.xlsx-Sheet1-S5_Table_Genes_Selected_from_3_Datasets_by_each_Marginal_Effect_Analysis_Method
Caption: **S5 Table**  Genes Selected from ≧3 Datasets by each Marginal Effect Analysis Method.(XLSX)  Click here for additional data file

Genes (56): OAS1, JAK2, GYPC, DHX35, COPS5, COG5, IFI6, CARF, PLSCR1, TCTN1, ADGRA3, PAFAH2, STAT1, GARRE1, GPSM3, IFI44L, UTY, PKIG, TMEM8B, BAG1, APP, SRPRA, CYBB, OAS2, ZNF80, JUNB, USP9Y, ACP5, CD1C, STARD8, F2R, TOMM40, PTGIR, TULP1, RETSAT, TSG101, CCDC91, CACNA1I, FYB1, C4BPB, GSTO1, ZNF91, KCNS3, NDUFB6, CYP2E1, EMSY, NEMF, GALK1, RNASE2, PRKCSH, IFI27, EIF2AK2, RPS27, CTNNAL1, GUK1, UNG
Column: pone.0156234.s008.xlsx-Sheet1-S6_Table_Genes_Identified_by_the_Lasso_Penalized_Estimate
Caption: **S6 Table**  Genes Identified by the Lasso Penalized Estimate.(XLSX)  Click here for additional data file

Genes (347): PSMD13, MAP3K2, U2AF1, APBB1IP, EEF2, TMC6, COPS5, HLCS, IFIT5, CKAP4, HERC6, SCO2, TMEM59, JAK2, MPO, PDXK, TYMS, USP7, EPM2A, DYNLT1, SMARCD3, ITPR3, TAPBP, ADNP, DMBT1, CXCL10, MOSPD1, SNCA, SH3GL3, GLS, SNX3, PSMD8, KRIT1, LAMP3, CASP1, GBP1, PCM1, CD79A, FEZ1, PRKCSH, CD63, PCDH17, EMC2, GNG5, EIF1, CLEC2B, HGSNAT, TREX1, EIF3F, CD79B, TMEM8B, SLC5A3, GAGE1, TIMM8A, CCR1, CIRBP, CPEB3, SP110, JTB, LRRC59, AKAP11, STAT5A, MYLK3, TRAFD1, BLOC1S1, IFI16, IMPDH2, CNPY2, TYMP, RBM14, STAT2, IFITM1, TYROBP, OAS1, NDUFB3, GET3, GRN, DRAP1, DCLK1, ENTPD4, PSMB2, RPL3, PSMB7, MOB1A, CD2BP2, ELANE, PRPF3, TAP1, LAMTOR5, HNRNPDL, SNRPG, SS18, OTOF, RHOQ, GCNT1, UCHL3, CUL4A, GSPT1, ATOX1, RARA, NNT, MEF2D, ISG15, NEMF, LGALS9, MAP4K5, GPSM3, GTF2B, RHOG, COX7B, SYCP1, GADD45B, LMO2, TAP2, SORL1, RNF8, TOR1A, CCR2, NCAPH2, SH3YL1, CYBA, PDZK1IP1, PCK2, RPS19, POFUT2, UBA2, CD44, HLA-DMB, MDC1, PMF1, TCN1, ANP32B, CYB5A, COX17, GYPA, LGALS1, NDUFAF1, GALT, TGFBRAP1, NDUFV2, WIPF1, BASP1, NAPA, MMP8, COL17A1, MLX, COPE, IFITM2, IL6ST, ERLIN1, SEC11A, NDUFB8, EIF2AK2, IER2, RBCK1, ATP2B4, OGG1, GLRX, OPTN, ZBTB44, TFIP11, IFI44L, RASGRP3, SPTLC2, COX6B1, FCN1, UBE2L6, CEACAM6, EIF2S1, CHMP2A, ATP5MF, DAZAP2, G3BP2, SEC62, PTP4A1, BCL6, GABRB2, MOB4, IRF9, CEP104, LYRM1, BAG1, DMTN, ATP5F1C, NCF4, DYNLRB1, PRTN3, ADAM18, UBE2A, R3HDM2, FPR1, SLC2A5, CD1C, STAT4, RPL8, ATF4, ZNF185, RGS10, PABPC4, ITPR1, INSL3, ZNF117, LZTR1, KCNJ2, ELOVL5, RGS19, FMO5, NFKBIA, TRIM21, MTSS1, NUCB1, MYO10, NRF1, MXI1, EEF1D, BUD31, LGALS3BP, METTL13, ATP6V1H, TPI1, LRP10, STAT1, GYPC, RPS24, ZNF611, BAIAP2, PLSCR1, EPHA3, ZNF451, TMEM109, ZFP36, PPP2R5E, ABAT, PLAGL1, GARRE1, RPS27, ISG20, RNASE2, SERPING1, TSG101, RUSC1, IFIH1, TAF10, BST2, HP, MS4A3, RPL37, PTEN, ATP6V0C, LY6E, ANKH, CXCR5, BCL11A, VPS13D, CSPP1, ZBP1, ATAD2B, COX6A1, PSMB3, SHFL, STARD8, XAF1, ANKMY1, MRPL57, RIPOR2, IFI27, CLASP2, LRPAP1, HTR2B, PTPN9, GSTO1, COQ10B, WDR19, FOXO3, TLR2, OASL, CD163, MGA, DR1, EIF3M, DHPS, DES, TIMM17B, SRP54, NDUFS6, RPS6, SRGAP2, SEC13, KRT1, LECT2, FBXO7, TALDO1, GTSE1, CSNK2B, ST13, PSMA1, COX5B, PPP1R11, DUSP1, CD1D, SLC35A3, PROX1, MX2, STK17B, ATRNL1, TNFAIP6, NDUFS4, KIF21B, NMI, ATP5PD, CTSL, SDHB, BPI, CD19, ZNF410, GMFG, ZC3H14, RPL12, ARHGAP29, FKBP5, IFI6, ZBTB20, TRIM14, H2AX, SNW1, FOXO1, TWF2, FCER1A, ABLIM1, IFIT3, ZHX2, VCAN, UNG, S100A11, ZMPSTE24, MR1, SLC4A1, RPS15A, IFIT1, NT5C, NREP, OAS2, G6PD, SNX2, TNFSF10, TXNDC9, MX1
Column: pone.0156234.s005.xlsx-Sheet1-S3_Table_Top_100_Significant_Genes_Selected_from_Each_Dataset_by_T-test_P_Value
Caption: **S3 Table**  Top 100 Significant Genes Selected from Each Dataset by T-test P Value.(XLSX)  Click here for additional data file

Genes (307): ZNF208, CD79A, CDY1, CUL1, ANKFY1, INHBA, ADGRB3, ADAM18, SLC6A8, MEIS2, CCL16, CXCL3, RBMS3, NFKBIA, IFIH1, PGM5, CTSE, LGMN, ZNF345, AQP9, PPP1R3A, ADAMDEC1, HLA-DOB, GRM6, BMX, CD1C, TRIB1, MPO, TAP1, APOBEC3B, STARD8, SCN1A, SGK1, BIK, WNT5A, SLC16A4, H2BC21, FKBP5, ASGR2, RNASE2, DSC1, NDC80, OAS2, RPS4Y1, TACSTD2, SCN2A, DSP, FCER1A, CYLC2, APOL6, CYP7A1, CXCL8, FRK, TNF, VSIG4, F5, PLCB4, CTF1, NR3C2, COL3A1, PMP2, MME, TPH1, TLR2, TNFRSF10C, ISG15, CXCR6, LY6E, KCNJ2, SLC22A2, NEUROD1, GNG7, IFIT3, GLDC, EIF1AY, ADGRL2, CD5L, KEL, GBP1, COL1A2, TMCC2, IFIT5, DDX3Y, SH3GL3, RASGRP3, HEPH, FOSB, SLC1A3, FCGR3B, CDC20, EGR2, PASK, FAT1, EIF2AK2, BCL2L1, SHOX, C9, ALPP, VNN1, CCNB2, SMR3B, NEBL, ATRNL1, EPHA3, CRISP3, CEACAM1, HP, SNCA, ANKRD1, CXCL10, EMP1, CXCR1, CD79B, XAF1, LAMP3, PTGS2, PLSCR1, CXCL2, NRAP, SCO2, LRP2, EPHA7, CYP4F3, TSPAN8, CCL20, PDZK1IP1, USP9Y, SOX11, KCNK3, RNASE1, ID3, JUN, CHL1, IFI6, SYCP1, GMPR, TNFAIP6, ARID5B, SAP30, MBL2, LECT2, COL9A3, CCR1, TNFSF14, CNTN6, ITGBL1, TCN2, GABRB2, LGALS3BP, IL1B, MX2, IFITM2, NLGN1, SKI, HTR2A, ADM, MSI1, SLPI, PTPRD, ATP1B2, ZFHX4, MX1, MMP9, ORM1, OAS1, GRM3, SLC4A1, PRTN3, ISG20, S100P, HSPB1, GAGE1, ISL1, LMO7, BST1, FOLR3, HERC6, CEACAM6, RORB, ADIPOQ, CHIT1, DCLK1, ELANE, CD163, TNFSF10, CTSG, SPTLC2, IER3, PGLYRP1, BUB1B, VASH2, NAMPT, IL1R2, GCM1, IFIT1, PTGFR, XK, PPP1R15A, LTF, OASL, SLC2A4RG, CD40LG, FN1, HBZ, CLGN, TSPAN7, OPTN, IFI44L, CKAP4, TIMM10, GINS2, RUNDC3A, REN, DMTN, TYMS, OTOF, COL17A1, IFI27, AMPH, MS4A4A, FOXM1, TRPC3, FOSL1, TCN1, INSL3, GNLY, MAOA, ADGRG3, ADAMTS5, UCN, TAC1, DEFA4, SPTA1, PTX3, MGAM, HBEGF, CCDC144A, KIAA0408, TYMP, GYPA, EGR1, TUBB2A, BLK, CFHR4, BPI, TOP2A, CD19, NELL1, GYPB, STATH, KRT1, SOX9, ALOX15B, SLC14A1, CXCR5, RNASE3, POMC, IFITM1, CDH12, BMP5, ACP5, ARG1, LPAR4, ZIC3, PLTP, CYP11A1, ADGRA3, RRM2, TLL1, NOL4, CD38, CXCL1, NR2E1, ABCA1, HBD, ERLIN1, PLPPR1, TRAFD1, MMP8, VIP, ZFY, JAK2, ALPL, ZBP1, SPOCK3, CDON, SPP1, AKR1B10, CEACAM8, C1QB, STAP1, SERPING1, FCER2, ABLIM3, LGALS9, NKX2-2, ERBB4, TK1, SLC2A5, RNF185, BRS3, PTPRG, MGAT4C, ADORA3, MS4A3, CA1, OPRPN
Column: pone.0156234.s004.xlsx-Sheet1-S2_Table_Top_100_Significant_Genes_Selected_from_Each_Dataset_by_Fold-Change
Caption: **S2 Table**  Top 100 Significant Genes Selected from Each Dataset by Fold-Change.(XLSX)  Click here for additional data file

Genes (73): HLA-DQB1, IRF5, NOTCH4, TNXB, SEZ6L2, FAM167A, PRDM1, RNF114, TNIP1, BLTP3A, LRRC18, DRAM1, SEC61G, ZNF184, TNFAIP3, ELF1, NEGR1, TSLIG3B, SLC15A4, BLK, GPR19, CLEC16A, LAMC2, COL25A1, FCGR2A, RASGRP3, GHR, APOBEC4, EHF, UBE2L3, HLA-DRB1, EDEM3, BIN1, PTTG1, TET3, STAT4, CD80, LEF1, SNRPC, RASSF2, ITGAM, ARID5B, CNTN6, C2, SLC1A7, SLC29A3, ETS1, SCN10A, IKZF1, CREBL2, KCNJ3, BANK1, CD44, TMC2, WDFY4, PXK, DDA1, NAALADL2, TNFSF4, HLA-DQA1, TNPO3, SPATS1, LAMC1, MED1, OR4A15, NTNG2, CDKN1B, MTG1, HIC2, AFF1, SOCS6, HLA-DQA2, BACH2
Column: pone.0156234.s003.xlsx-Sheet1-S1_Table_Known_Susceptibility_Genes_for_SLE_reported_by_GWAS
Caption: **S1 Table**  Known Susceptibility Genes for SLE reported by GWAS.(XLSX)  Click here for additional data file

Genes (8): STAT1, IFI6, PLSCR1, IFI44L, EIF2AK2, OAS1, OAS2, IFI27
Column: pone.0156234.s009.docx-0-Marker_genes
Caption: Fig 1, **S7 Table**  Interactions between the Common Marker Genes Identified in the Present Study and Known Susceptibility Genes Reported by GWAS for SLE.(DOCX)  Click here for additional data file

Genes (22): BLK, SCN10A, ETS1, CDKN1B, GHR, PLSCR1, OAS2, HLA-DRB1, SOCS6, STAT1, SEC61G, CD44, EIF2AK2, IFI6, TYRO3, ITGAM, OAS1, ITGAX, IFI44L, IRF5, IFI27, STAT4
Column: pone.0156234.s009.docx-0-Conjoint_genes
Caption: Fig 1, **S7 Table**  Interactions between the Common Marker Genes Identified in the Present Study and Known Susceptibility Genes Reported by GWAS for SLE.(DOCX)  Click here for additional data file

Paper: PMC4892593
